Source: Rummagene, which extracts columns of genes from supplementary tables. Genes are given as human symbols even where the study used another organism, and not in the table's order.

Genes (79): ADORA3 AGPAT1 ANTXR1 ASB1 ASB13 ATF6B CCDC158 CDH23 CTSG CYP21A2 CYP27A1 DDR1 DENND2B DNAH11 DRG1 ERGIC2 EXOC3L2 FAR2 FOXP1 GDF5 GDI2 GTF2H4 HELQ HIPK2 HLA-A HLA-DQA1 HLA-DQB1 HLA-G IFT54 ITGBL1 ITPR1 KMT2A KYNU LIMK2 LIPI MICAL2 MSI2 MYO7A NCSTN NFYC NHLH1 PAPOLG PHLDB1 PID1 POGZ POLR1H PPP1R11 PPP2R5E PRMT3 PSAP PSMB4 PSMD4 RBMS3 RIMS3 RNF182 RNF185 RNF39 SELENBP1 SFI1 SHROOM3 SLC22A11 SLC35F3 SMTN STK36 TASOR2 TBXAS1 TESPA1 TNXB TRIM31 TSPAN9 TTLL4 UBE4A UQCC1 VANGL2 VARS2 WNT10A WWOX XYLT1 ZBTB2
Column: 12864_2025_12476_MOESM2_ESM.xlsx-Supplementary_table_7-Unnamed_3

Genes (39): ADORA3 AGPAT1 ANTXR1 ARHGAP15 ASB13 ATF6B ATP6V1G1 CCDC158 CYP21A2 DRG1 EIF4ENIF1 FAM47E-STBD1 FKBPL GDI2 GKN1 HERC1 HEY1 INPP5J KCNB2 KYNU LIMK2 MCUR1 MORC2 NECTIN3 OSBP2 PATZ1 PIK3IP1 PLA2G3 PRRT1 RBMS3 RNF182 RNF185 SELENOM SFI1 SHROOM3 SMTN STMN2 TASOR2 TNXB
Column: 12864_2025_12476_MOESM2_ESM.xlsx-Supplementary_table_8-Unnamed_5

Genes (149): ADAMTS12 ADAMTS16 ADAMTS2 ADCY5 ADGRB3 ADORA3 AGO1 AGPAT1 AHNAK2 AKAP6 ANTXR1 ARHGAP15 ARHGAP44 ARHGEF3 ASB13 ASPH ATF6B ATP1B1 ATP6V1G1 AUH BPI C8orf34 CACHD1 CALCOCO2 CARMIL1 CCDC14 CCDC158 CDK14 CERS1 CFAP61 CLUL1 COL23A1 CPNE8 CTNNA2 CYP21A2 CYRIA CYTH2 DAAM2 DACH1 DOK3 DRG1 EDAR EGFL8 EIF2AK4 EIF4ENIF1 EPB41 FAM47E FAM47E-STBD1 FKBPL FRMD4A GABBR2 GDF1 GDI2 GFOD1 GKN1 GLIS1 GPR158 HERC1 HEY1 IGSF21 IL1R1 IL6 INPP5J INSC JARID2 KCNB2 KCNH7 KCNMA1 KIAA0319L KLRG2 KRT76 KYNU LIMK2 LIN28A LNP1 LSAMP MAML2 MCPH1 MCUR1 MORC2 MPP7 MSI2 MTMR7 MYH15 MYLK NECTIN3 NETO1 NIT2 NRG1 OSBP2 PARP15 PASK PATZ1 PHF21A PIK3IP1 PKP2 PLA2G3 PPT2 PRDM15 PRKACB PRKCH PRRT1 PSD3 PSMB2 PTPRD PTPRK RADIL RANBP3L RARB RBFOX3 RBMS3 RELN RNF182 RNF185 RPS6KA2 SCN10A SELENOM SEMA5A SFI1 SFPQ SHROOM3 SLC17A4 SLC24A3 SLC45A2 SMTN ST6GAL2 STBD1 STMN2 SULT1C4 SYNJ2 SYNPR TANGO2 TARBP1 TASOR2 TFRC TMEM132D TNXB TOMM70 TSPAN32 TTC7A UNC5C UPF2 UROC1 VCAN VRK1 WWOX XRCC4 ZMAT4 ZMYM4
Column: 12864_2025_12476_MOESM2_ESM.xlsx-Supplementary_table_9-The_selected_genes_in_Yunnan_population_and_the_corresponding_datasets

Genes (138): ACAP3 ADAM32 ADGRB3 ALG14 ANKS1B AP3M1 APP ARMC9 BRD7 BTNL2 C3orf22 C6orf136 CAPN5 CASZ1 CCDC33 CCDC60 CD163L1 CDH4 CDV3 CELF2 CEP250 CFAP61 CLIP4 CMA1 COL23A1 CRX CTBP2 CTNNA3 CTSG DDR1 DENND2B DIPK1C DLGAP2 DNAH11 DNER DYNC1I1 ENKUR ENTPD6 F12 FARP1 FCGR2A FCGR2B FCGR3B FGF14 FOXP1 FRMD4A GABARAPL1 GAN GDF5 GDPD4 GNG7 GPR158 GRIK2 HDGFL1 HIPK2 HLA-DQA1 HLA-DQB1 HLA-DRA HLA-G HRNR JAM2 JAZF1 KCNQ2 KHNYN KRT74 LINGO2 LOXHD1 LRP8 LYPD6 MAP3K19 MDGA1 MEF2A MORF4L1 MSI2 MTCL3 MYEF2 MYO7A NLRP1 OXCT1 PALM PASK PDE1C PELI1 PI4K2B PLCG2 POLR2A PPP1R18 PRDM13 PRKD1 PRR23A PRR23C PTPRG PTPRN2 RAP1GAP2 RELN RMND1 RNF112 RORA RPL27A RSU1 RTN4RL1 S100A11 SDR39U1 SELP SEMA5B SHLD2 SLC18A2 SLC24A2 SLC24A4 SLC24A5 SLC25A26 SLC35F3 SMYD3 SP4 ST8SIA5 STARD13 STON2 STXBP6 SUCLG2 SYT9 TBXAS1 TCF7L2 TCHH TCHHL1 TMEM121 TMEM63C TRIM15 TSBP1 UQCC1 VARS2 WWOX WWP2 XYLT1 ZNF205 ZNF516 ZNF71 ZNF710 ZSCAN10
Column: 12864_2025_12476_MOESM2_ESM.xlsx-Supplementary_table_9-Unnamed_2

Genes (181): ABRAXAS1 ACACB ACER3 ACSM5 ADAMTS16 AHCY AHNAK2 AKAP6 AMD1 ANKRD62 ANTXR2 ARCN1 ARHGAP26 ARPP19 ASB1 ASCC3 ASIP ATP5MG ATXN1 BNC2 BORCS5 C12orf75 CA12 CACNA1A CD3G CDK14 CGN CHL1 CHST11 CHST6 CNTNAP5 COPA CPNE2 DACH1 DAPK2 DDR1 DLL1 EBF1 EBF2 ERCC6 EYS FAHD2B FAM120B FAM178B FBLN2 FGF18 FLG FOXP2 FRMD4A FSTL4 GABARAPL1 GALNT2 GAN GATA4 GLB1L2 GLP1R GLYAT GTF2H4 HADHB HELQ HERC1 HLA-A HS3ST4 IFT46 IFT54 IGLL1 KAZN KCND2 KCNK10 KCNK3 KCNK9 KCNMA1 KCNQ4 KDM2B KMT2A KRT80 LAMA1 LDB2 LGI2 LHFPL3 LRGUK MLC1 MPP7 MRPS18C MS4A7 MYBBP1A MYEF2 MYO16 NACC2 NBEA NCSTN NFYC NHLH1 NINJ1 NRCAM NTN4 NXNL2 OLA1 OSBPL3 PALM PASK PCDH15 PDE4D PEAR1 PELI1 PEX19 PGBD3 PGM2L1 PHACTR3 PHLDB1 PI4K2B PI4KB PID1 PIF1 PIP5K1A PKP2 PLA2G4A PLPP3 PMPCB POGZ POLN PPFIBP1 PPP2R2B PPP2R5E PRDM13 PRKN PRMT3 PRSS53 PSMB4 PSMD4 PTPRN2 RACK1 RAP1GAP2 RIMS3 RNF150 RSU1 RYR1 RYR3 SEC16B SELENBP1 SELP SEMA6D SFTA2 SH3BP4 SHANK2 SIRPA SLC18A2 SLC24A5 SLC27A1 SLC28A1 SLC2A9 SLC35F3 SLC44A5 SLC8A1 SLC9A9 SLCO3A1 SLX4IP SPSB1 STK38 TENM4 TIPE2 TLE1 TLN2 TMEM25 TNFAIP8L2-SCNM1 TRPM4 TRPM8 TSBP1 UBE4A ULK1 VANGL2 VARS2 WLS YIPF1 YPEL2 ZNF133 ZNF638 ZNF665 ZNF687 ZNF71 ZNF836
Column: 12864_2025_12476_MOESM2_ESM.xlsx-Supplementary_table_9-Unnamed_4

Genes (123): ACER3 ADGRB3 AGTPBP1 AKAP12 ANKRD55 ARMC9 ASAH2 ASB13 ATOSA BAK1 BET1L BLNK C10orf67 C11orf21 CACNA1A CALN1 CATSPERE CCDC85C CDH22 CDH23 CEP70 CHRNA4 CLIC5 CMTM8 COL23A1 CRACD CTSH CUX2 DAW1 DDR1 DGKI DNTT DOCK2 DRC4 DYNC1I1 ECE2 EDAR EIF2AK4 EPN2 ERGIC2 FAM114A1 FAM222A FAR2 FGF14 FGF18 FREM1 GALNT5 GIMAP7 GPHB5 GPR137B HLA-A HLA-DRA HLA-G JAZF1 KCNB2 KCNQ2 KLF12 LAPTM5 LDLRAD4 LGALS8 LGI2 LIPI LRP2 MACROD2 MBOAT1 MICAL2 MPP4 MYO5B NEIL3 NID1 NKAIN2 NUP35 OLA1 OVCH1 PARP12 PAX5 PDE3A PI4K2B PID1 PKP3 PLCB2 POLR1H PPP1R11 PPP1R26 PRKCH PRKG1 PRMT3 PSAP PSMB2 RANBP3L RBM11 RELN RIC8A RMND1 RNF150 RNF175 RNF39 RYR3 SCUBE1 SEMA7A SLC24A2 SLC35F3 SLC8A1 SPIRE2 SSBP2 SSPN STK38 STRA6 TACC2 TANC1 TARBP1 TENM2 TMEM132D TNFRSF21 TOMM70 TRIM31 TRIM6 TRIM6-TRIM34 TSPAN32 VARS2 VSIR ZBTB2 ZBTB42
Column: 12864_2025_12476_MOESM2_ESM.xlsx-Supplementary_table_9-Unnamed_6

Genes (166): ADAM22 ADAMTS14 ADCY2 AFAP1 AGBL4 AHNAK2 AKAP6 ALPK1 ARHGEF37 ARHGEF7 ASCC1 ATXN7L1 BAAT BEND5 BRINP1 BTBD9 C10orf53 C1QTNF5 C2orf80 CAMK1D CARMIL1 CCHCR1 CCNG1 CKM CLIP4 CLVS1 CNTN2 CNTN5 CNTNAP2 COL13A1 COL23A1 COTL1 CPT1C CRHR2 CSRP1 CTNNA3 CYP27A1 DAB1 DAPK2 DDR1 DNAH11 DSC3 DTNB DZANK1 ELAVL4 ENTREP2 EXOC3L2 FBRSL1 FBXL17 FLI1 FOXRED2 FREM1 FSHR FTO GABRG3 GPC6 GPR155 GPR158 GRM7 HEATR5B HIPK2 HIVEP3 HLA-A HLA-G HMMR IGF2BP1 IL33 IPCEF1 ITGBL1 ITPR1 JAKMIP1 KAZN KCNA6 KIAA1217 LHFPL6 LOXL1 LRP1B MAGI2 MARK4 MCTP1 MFRP MORN5 MYH9 NCOR2 NECAB1 NEK7 NEUROD4 NUDCD2 NXNL2 OCA2 OGDHL OSBPL3 OTOF OTOP3 P2RX6 PAK5 PALLD PAPOLG PDE1C PDE2A PDE9A PIERCE1 PKD1L2 PLCB1 PLD5 PPP1R7 PRKN PUS10 PYGL RAB31 RAB3C RBFOX1 RCL1 RFPL1 RNF150 RNF25 RPTOR SCP2 SDC2 SEMA7A SFTA2 SKAP2 SLC17A4 SLC17A6 SLC22A11 SLC22A12 SLC24A2 SLC24A3 SLC28A1 SLC35F3 SLC39A11 SLC5A10 SLC5A11 SMC6 SNX20 SNX29 SOX5 SPAG16 SPATA33 SPP1 ST3GAL1 STK32B STK36 STON2 TBXAS1 TCF19 TESPA1 TLE5 TMEM131L TNIP1 TRDN TSPAN18 TSPAN9 TTLL4 UGT1A10 UGT1A6 UGT1A7 UGT1A8 UGT1A9 USP3 USP37 UST VARS2 WNT10A WNT6 WWOX
Column: 12864_2025_12476_MOESM2_ESM.xlsx-Supplementary_table_9-Unnamed_8

Genes (36): CAPN5 CEP250 CMA1 CTSG DENND2B DNAH11 FCGR2A FCGR2B FCGR3B FOXP1 GDF5 GDPD4 HIPK2 HLA-DQA1 HLA-DQB1 HLA-G HRNR KHNYN MSI2 MYO7A PRKD1 PRR23A PRR23C RPL27A RSU1 RTN4RL1 S100A11 SDR39U1 TBXAS1 TCHH TCHHL1 TMEM121 UQCC1 WWOX XYLT1 ZSCAN10
Column: 12864_2025_12476_MOESM2_ESM.xlsx-Supplementary_table_10-Unnamed_5

Genes (38): ABRAXAS1 ACACB ARCN1 ASB1 CD3G CGN COPA DDR1 GTF2H4 HELQ HLA-A IFT46 IFT54 KMT2A MRPS18C NCSTN NFYC NHLH1 PEX19 PHACTR3 PHLDB1 PI4KB PID1 PIP5K1A POGZ PPP2R5E PRMT3 PSMB4 PSMD4 RIMS3 RSU1 SELENBP1 SFTA2 TMEM25 UBE4A VANGL2 VARS2 ZNF687
Column: 12864_2025_12476_MOESM2_ESM.xlsx-Supplementary_table_11-Unnamed_5

Genes (21): AKAP12 CDH23 ERGIC2 FAR2 HLA-A KCNB2 KCNQ2 KLF12 LIPI MICAL2 NUP35 POLR1H PPP1R11 PRKCH PSAP RBM11 RMND1 RNF39 TARBP1 TRIM31 ZBTB2
Column: 12864_2025_12476_MOESM2_ESM.xlsx-Supplementary_table_12-Unnamed_5

Genes (25): CCNG1 CKM CYP27A1 EXOC3L2 HIPK2 HLA-A HMMR ITGBL1 ITPR1 JAKMIP1 MARK4 NEUROD4 NUDCD2 PAPOLG RNF25 SLC22A11 SLC22A12 SLC35F3 STK36 TBXAS1 TESPA1 TSPAN9 TTLL4 WNT10A WNT6
Column: 12864_2025_12476_MOESM2_ESM.xlsx-Supplementary_table_13-Unnamed_5

Genes (15): CD3G CDH23 CYP21A2 DNAH11 GDF5 HLA-A ITPR1 KCNQ2 MYO7A PEX19 PSAP SLC22A12 STK36 TNXB VARS2
Column: 12864_2025_12476_MOESM2_ESM.xlsx-Supplementary_table_14-Unnamed_4

Paper: PMC12874802
